Paper: PMC6955783
Source: Rummagene, which extracts columns of genes from supplementary tables. Genes are given as human symbols even where the study used another organism, and not in the table's order.

Column: brainsci-09-00340.nxml--Top_Canonical_Pathways
Caption: **Table 5**  Ingenuity® Pathway Analysis of significantly changed genes in STR at both 2 h and 3 days post-METHEIF2 signalingDOT1LHSP90B1miR-542-3p (miRNAs w/seed GUGACAG)ELAVL1Tryptophan degradation to 2-amino-3-carboxymuconate semialdehydeSOX11ERBB2NAMPTCERS6-Linolenate biosynthesis II (animals)IKBKEPIM1RELBNFKB2NAD salvage pathway IICOL18A1CDK4PDLIM2CLDN7
Genes (15): CDK4, CERS6, CLDN7, COL18A1, DOT1L, ELAVL1, ERBB2, HSP90B1, IKBKE, NAMPT, NFKB2, PDLIM2, PIM1, RELB, SOX11
